Paper: PMC10809449
Source: Rummagene, which extracts columns of genes from supplementary tables. Genes are given as human symbols even where the study used another organism, and not in the table's order.

Column: 13073_2024_1281_MOESM2_ESM.xlsx-neo_pre_gene_name-Gene_Name
Genes (617): A2M ABCA13 ABCA5 ABCB5 ABCG8 ABHD17A ABI2 ABLIM3 ACKR4 ACTL9 ACTRT2 ACVRL1 ADAMTS1 ADAMTS16 ADCK1 ADCY1 ADGRA2 ADGRD1 ADGRE3 ADGRF1 ADGRG4 ADH7 AFF3 AGO3 AHCY AHNAK AHNAK2 AHSG ALDH2 ALDH3A1 ALG1 ALG12 AMDHD1 AMT ANXA1 AP1M1 APBA1 APLN ARFGAP2 ARHGAP45 ARHGEF28 ARHGEF5 ARID1A ARRDC4 ARSD ATAD2 ATCAY ATP2B3 ATP7B ATP8A2 ATP8B1 AVL9 B3GNT2 B4GALT6 BANF2 BDNF BFSP1 BLM BLTP2 BPIFB2 BRD2 BRD4 BRD8 C11orf24 C6 CACNA1D CACNA1S CADPS2 CALR3 CAMKMT CAMSAP2 CARD6 CARMIL1 CASP2 CASP5 CBX4 CC2D1A CCDC149 CCDC22 CCDC57 CCSER1 CD151 CD19 CD8A CDH1 CDIP1 CDK13 CDYL2 CEP350 CFAP43 CFAP44 CFAP47 CFAP57 CHAT CHD3 CHD5 CHD7 CHEK1 CHML CHRM3 CHST8 CKMT1A CLDN7 CLEC2L CLVS2 CMBL CNNM2 CNTN6 CNTNAP3B COG4 COL19A1 COL1A2 COL25A1 COL2A1 COL3A1 COL5A1 COL6A2 CPA6 CPD CPM CPNE5 CPNE8 CPZ CSMD1 CSNK1G3 CSRP3 CTCF CTDSP1 CTNNA2 CTSL CYC1 CYP27B1 CYP4F3 DCDC1 DCP1B DDX11 DENND2C DIPK1B DMKN DNAAF1 DNAH3 DNAH5 DNAJC6 DNMT3B DOCK5 DPEP1 DPP10 DPT DPYSL2 DSC3 DSG2 DST DTD1 DTX4 ECEL1 EDARADD EGFR EIF2S3B ELFN2 EMILIN1 ENDOD1 ENO3 ENOSF1 ENPP7 EPPK1 EPX ERBB3 ERCC4 ESF1 ESS2 ESX1 EXOC3L4 EXPH5 F13A1 F5 F9 FAM47A FAM47C FAM91A1 FAT2 FAT3 FCGBP FCRL3 FECH FER1L6 FGD1 FGL1 FHOD3 FKBP6 FLG FLT3 FLYWCH1 FN1 FRMD7 FZD9 GABBR2 GAD2 GALNT1 GALNT17 GALNT8 GAS2 GCK GDAP1L1 GFRAL GLP2R GLRA3 GLT8D2 GPKOW GPNMB GPR132 GPR174 GPR18 GPR65 GPR68 GPRIN2 GRB7 GRIA4 GRID2 GRIN1 GRK2 GRM6 GRM8 H1-5 H2BC1 HASPIN HAT1 HCN1 HECTD2 HELB HERC2 HEXA HIPK3 HIVEP1 HLF HMGCR HNF1B HOMER3 HOOK3 HPS3 HSD17B4 HYDIN IDH1 IGFN1 IL10RA IL36G IMPG1 INF2 INHBA IQSEC3 KASH5 KCNC4 KCNG1 KCNQ3 KCNV1 KCTD15 KCTD16 KDM2B KDR KHDC4 KIAA1210 KIAA1217 KIF26A KIF2B KIFAP3 KLK10 KLK14 KMT2C KMT2E KNTC1 KRT1 KRT15 KRT23 KRT24 KRT31 KRT6A KRT74 KRTAP4-4 KY L1TD1 L3MBTL1 LAMA1 LAMC1 LAMC2 LCE3D LDLRAD2 LGALS3BP LILRB2 LILRB3 LIN28A LLGL2 LPA LPCAT2 LRP10 LRP8 LRRC31 LRRC32 LTBP4 LUZP1 LYNX1 MAGEB1 MAGEB6 MAGI1 MAGI3 MARK4 MATK MEAK7 MED12L MIS18BP1 MKRN1 MMEL1 MMP17 MMP3 MMUT MPG MRM3 MROH2B MS4A1 MST1 MUC16 MUC2 MUC20 MUC3A MUC5B MUC6 MXRA5 MYH1 MYH6 MYH8 MYO15A MYO7A MYO9A MYOCD NAA11 NCKAP1L NCOR1 NDRG1 NECAB2 NETO1 NF1 NFATC1 NFATC2 NIBAN2 NIM1K NINL NLRP12 NLRP13 NLRP7 NOP9 NOTCH2 NOTCH3 NOX4 NPBWR2 NPR1 NR3C2 NRK NTNG2 NUP54 OBSCN ODF1 OR11H1 OR11H6 OR14J1 OR1L8 OR1S2 OR2AG1 OR2AK2 OR2T1 OR2T10 OR2T12 OR2T6 OR2V2 OR2W1 OR2W3 OR2Z1 OR4Q3 OR51F1 OR52B2 OR52K2 OR52R1 OR56B1 OR5A1 OR5K4 OR5M3 OVGP1 P2RY13 PACS1 PAFAH2 PAK6 PALM2AKAP2 PCDHGA2 PCDHGB3 PCNA PCSK2 PDE4DIP PDHA2 PEG10 PEX11A PGGHG PHAF1 PHKA1 PHTF1 PIAS4 PIGN PIK3CA PIK3CB PIK3CG PIP4P1 PIRT PKHD1 PKN1 PKP4 PLAGL1 PLCG2 PLEKHG1 PLEKHG4B PLEKHH1 PLXNA1 PODNL1 POLD1 POLRMT POTEG PPAN-P2RY11 PPEF1 PPIL4 PPP2R1B PPP2R5E PPP4R1 PRAG1 PRAMEF1 PRDM1 PRDM2 PRDM5 PRDM9 PRKACA PRMT8 PROM1 PRPF38A PRR23B PSD4 PSMD1 PTEN PTH2 PTPN23 PTPRZ1 PWWP3B QRICH2 RAD51AP2 RALGPS2 RBM14 RBM15 RBM47 RBP2 REG1B RELN REPIN1 REPS2 RGL3 RGMA RNF17 RNF213 RORB RP1L1 RPGRIP1 RPL5 RSPO3 RTL1 RTL3 RXFP1 RYR1 RYR2 SAFB2 SALL4 SBK1 SCAND3 SCRN3 SDK1 SEC16A SEH1L SEL1L2 SEMA3C SEMA3F SERPINA3 SERPINA7 SERPINB5 SERPING1 SETD2 SFTPC SGO2 SGSM1 SIGLEC10 SIGLEC11 SLC12A7 SLC14A2 SLC17A7 SLC1A3 SLC23A2 SLC30A3 SLC5A10 SLC5A7 SLC6A12 SLCO4A1 SLCO6A1 SLIT3 SLITRK6 SLURP1 SMYD4 SPAG1 SPAG7 SPATA31D1 SPATA7 SPECC1L SPEN SPTA1 SPTAN1 SRGAP1 SRSF6 SSR3 ST14 ST8SIA1 STARD3NL STAT1 SUGCT SUN3 SV2C SYNE1 SYT16 SYTL4 SZRD1 TAAR5 TAF5L TAOK3 TAX1BP1 TBP TCF23 TCL1B TDRD10 TEAD1 TENT5D TERB2 TG TGM4 THSD4 THSD7B TIMD4 TIRAP TLE2 TLL1 TLR4 TMC4 TMEM131L TMIGD1 TMOD3 TMPRSS15 TMTC4 TNFAIP6 TNN TNNT3 TNR TOP3A TOR1AIP2 TP53 TRAF3IP2 TRIM26 TRIM29 TRIM42 TRO TRPC1 TTLL10 TTLL12 TTN TXNRD1 TYSND1 UBE2W UGT1A3 UGT3A2 UNC13A USE1 USH2A USP45 USP49 VMA22 VPS50 VRTN VSIG1 WDR64 XCL1 XKR7 YOD1 ZBTB21 ZC3H11A ZCCHC12 ZCCHC4 ZFP57 ZHX2 ZMYM3 ZNF124 ZNF254 ZNF274 ZNF335 ZNF443 ZNF445 ZNF483 ZNF525 ZNF570 ZNF653 ZNF674 ZNF676 ZNF688 ZNF696 ZNF716 ZNF780B ZNF787 ZNF813 ZNF829 ZNF862 ZNRF1 ZXDA

Column: 13073_2024_1281_MOESM2_ESM.xlsx-neo_post_gene_name-Gene_Name
Genes (66): AHCY ALG1 B3GNT2 BRD2 CADPS2 CARMIL1 CMBL CPD CSMD1 CYC1 DST EGFR EMILIN1 F13A1 FAM91A1 FECH FLYWCH1 GABBR2 HIVEP1 HOMER3 INF2 KCNG1 MARK4 MEAK7 MIS18BP1 MKRN1 NCOR1 NF1 NOTCH3 PALM2AKAP2 PCDHGB3 PCSK2 PKN1 PLEKHG1 PPIL4 PPP2R1B PPP4R1 PRDM2 PRDM5 PRPF38A PTEN PTPRZ1 RGMA SERPING1 SETD2 SLC12A7 SRGAP1 STARD3NL SZRD1 TEAD1 TLE2 TMTC4 TNFAIP6 TOR1AIP2 TP53 TTLL12 TYSND1 USP45 VMA22 ZBTB21 ZMYM3 ZNF335 ZNF653 ZNF688 ZNF829 ZNF862
